Paper: PMC8184997
Gene lists read by software from the paper's tables and supplementary files (Rummagene). Names were converted to human gene symbols, whatever the organism studied; row order is not kept.

Column: 41467_2021_23593_MOESM5_ESM.xlsx-Limma_results-gene_name
Caption: To understand whether the decrease of E**2**  Supplementary Data 2
Genes (923): A2M, AARS1, ABCE1, ACACA, ACAT2, ACIN1, ACLY, ACOT7, ACP1, ACTG1, ACTN1, ACTN4, ACTR1A, ACTR2, ACTR3, ACYP1, ADH5, ADSS2, AGL, AGRN, AHCY, AHCYL1, AHNAK, AHSA1, AIFM1, AIMP1, AK2, AKR1A1, AKR1B1, AKR1C3, ALCAM, ALDH9A1, ALDOA, ALYREF, AMPD2, ANOS1, ANP32A, ANP32B, ANP32E, ANXA1, ANXA2, AP2A1, AP2B1, AP2M1, APEH, APEX1, API5, APP, ARCN1, ARFIP1, ARHGAP17, ARHGDIA, ARHGDIB, ARPC1B, ARPC2, ARPC4, ARPC5, ASNS, ASS1, ATG3, ATIC, ATP6V1A, ATXN10, ATXN2L, AXL, B2M, BAG2, BASP1, BCAS2, BCAT1, BCCIP, BCLAF1, BIN2, BLMH, BMP1, BUB3, BZW1, BZW2, C1QBP, C1R, CAB39, CACYBP, CAD, CALD1, CALR, CALU, CAND1, CAP1, CAPG, CAPRIN1, CAPZB, CARS1, CAST, CAT, CBR1, CBX3, CBX5, CCDC124, CCDC80, CCDC86, CCN1, CCN2, CCT2, CCT3, CCT4, CCT5, CCT6A, CCT7, CCT8, CD109, CD2AP, CD55, CDC37, CDC42, CDC5L, CDH13, CDH2, CDH6, CDK2, CDKN2A, CDV3, CES1, CFL1, CFL2, CHORDC1, CHST14, CIAPIN1, CIRBP, CKAP5, CKB, CLIC1, CLIC4, CLIP1, CLSTN1, CLTC, CNBP, CNDP2, CNN2, CNOT3, CNTN1, COCH, COL11A2, COL12A1, COL25A1, COL4A1, COL4A2, COL4A5, COL5A1, COL7A1, COMP, COPA, COPB1, COPG1, COPS2, COPS4, CORO1A, CORO1C, COTL1, CPA4, CPE, CPS1, CPSF6, CRIP1, CRK, CRKL, CRYZ, CS, CSE1L, CSPG4, CST3, CSTB, CSTF2T, CTSB, CTSC, CTSD, CTSL, CTSZ, CTTN, CUL1, CUTA, CWC27, CYCS, CYRIB, DAG1, DARS1, DBI, DCN, DCPS, DCTN2, DCTPP1, DDAH2, DDB1, DDB2, DDI2, DDX1, DDX17, DDX21, DDX39B, DDX42, DDX46, DDX5, DDX6, DEK, DHFR, DHX15, DHX9, DIAPH1, DKK1, DNAJB1, DNAJC8, DNAJC9, DNASE2, DNM1L, DNMT1, DPP3, DPP7, DPYSL2, DPYSL3, DSG2, DSTN, DUSP3, DUT, DYNC1H1, DYNC1LI2, EDF1, EDIL3, EEA1, EEF1B2, EEF1D, EEF1G, EEF2, EFEMP1, EFHD2, EFTUD2, EGFR, EHD2, EIF2A, EIF2B1, EIF2B2, EIF2S1, EIF2S3, EIF3A, EIF3B, EIF3F, EIF3G, EIF3H, EIF3I, EIF3J, EIF3L, EIF4A1, EIF4A3, EIF4B, EIF4G1, EIF4G2, EIF4H, EIF5, EIF5A, EIF5B, EIF6, ELAVL1, ELOB, ELP1, ENO1, ENO3, ENOPH1, ENSA, EPB41L2, EPRS1, ERH, ERP44, ETF1, EXT1, EZR, FAF1, FAM107B, FARSB, FASN, FAT4, FBLN1, FBLN2, FBN1, FBN2, FDPS, FEN1, FERMT2, FH, FHL2, FKBP3, FKBP4, FLNA, FLNB, FLNC, FN1, FRAS1, FSCN1, FSTL1, FSTL4, FUBP1, FUCA2, FUS, G3BP1, G3BP2, G6PD, GALNS, GALNT1, GALNT2, GALNT7, GANAB, GAPDH, GART, GATAD2A, GBA1, GBE1, GCLC, GCN1, GDI1, GDI2, GGH, GLB1, GLG1, GLO1, GLOD4, GLRX3, GMPS, GNPDA1, GNS, GOLM1, GOT1, GPC1, GPC5, GPI, GRIPAP1, GRN, GSPT1, GSS, GSTM1, GSTM3, GSTO1, GSTP1, GTF2I, H1-10, H1-4, H1-5, H2AX, H4C1, HARS1, HCFC1, HDGF, HDLBP, HEXA, HEXB, HGS, HINT1, HMGA1, HMGB1, HMGB3, HNRNPA0, HNRNPA1, HNRNPA2B1, HNRNPA3, HNRNPAB, HNRNPC, HNRNPD, HNRNPDL, HNRNPH1, HNRNPK, HNRNPL, HNRNPM, HNRNPR, HNRNPU, HP1BP3, HPRT1, HSP90AA1, HSP90AB1, HSP90B1, HSPA13, HSPA4, HSPA4L, HSPA5, HSPA8, HSPA9, HSPB1, HSPD1, HSPE1, HSPG2, HSPH1, HTRA1, HUWE1, IARS1, IDE, IDH1, IGF2R, IGFBP2, IGFBP3, IGFBP4, IGFBP7, IGSF10, ILF2, ILF3, IMPDH2, IPO5, IPO7, IPO9, IQGAP1, ISOC1, IST1, ITGB1, ITIH2, ITIH3, KARS1, KCTD12, KHDRBS1, KHSRP, KIF5B, KPNA2, KPNB1, KTN1, KYNU, L1CAM, LAMA1, LAMA4, LAMA5, LAMB1, LAMB2, LAMC1, LAP3, LARP1, LARS1, LASP1, LDHA, LDHB, LDLR, LGALS1, LGALS3, LGALS3BP, LILRB4, LMNA, LMNB1, LOXL2, LPP, LRBA, LRRC40, LRRC47, LTA4H, LTBP1, LTBP2, LYPLA2, LYZ, LZTFL1, MACROH2A1, MAN2A1, MANBA, MAP1B, MAP2K1, MAP4, MAPK1, MAPRE1, MAT2A, MCAM, MCM2, MCM3, MCM4, MCM5, MCM6, MCM7, MDH1, MDH2, ME1, MET, METAP2, METRNL, MGAT2, MINPP1, MIX23, MKI67, MMP2, MRTO4, MSLN, MSN, MTDH, MTHFD1, MTREX, MYH9, MYL6, NAA25, NACA, NAMPT, NANS, NAP1L1, NARS1, NASP, NAXE, NCAPG, NHERF1, NIBAN2, NID1, NIF3L1, NIT2, NLN, NMT1, NNMT, NOLC1, NONO, NOP2, NPC2, NPEPPS, NPM1, NQO1, NRDC, NSFL1C, NT5DC1, NUCB1, NUCKS1, NUCLEOLIN, NUDC, NUDT16, NUDT21, NUDT5, NUMA1, NUP214, OLA1, OLFM1, OSBP, OSGEP, OTUB1, OXCT1, P4HB, PA2G4, PABPC1, PABPC4, PAICS, PAK2, PAM, PARK7, PARP1, PBDC1, PCBP2, PCMT1, PCNA, PCOLCE, PCOLCE2, PCSK9, PDAP1, PDCD4, PDCD5, PDCD6IP, PDIA3, PDIA4, PDIA6, PDLIM1, PDLIM7, PDXK, PEBP1, PFAS, PFDN2, PFDN5, PFDN6, PFKP, PFN1, PGAM1, PGD, PGK1, PGLS, PGM1, PGM3, PHGDH, PITPNA, PITPNB, PKLR, PKM, PKN2, PLA2G15, PLEC, PLIN3, PLOD1, PLOD2, PLOD3, PLPBP, PLS1, PLS3, PLTP, PMM2, PNP, POLA1, POLR2A, PPA1, PPAT, PPIA, PPIB, PPID, PPIE, PPIH, PPIL3, PPL, PPM1G, PPP1CA, PPP1CB, PPP2R1A, PPP2R5D, PPP3CA, PPP5C, PPT1, PRDX2, PRDX5, PRDX6, PREP, PRKAR1A, PRKCSH, PRKDC, PRMT1, PRP4K, PRPF19, PRPF40A, PRPF8, PRRC2A, PRRC2C, PRSS23, PSAP, PSAT1, PSMA1, PSMA2, PSMA3, PSMA5, PSMB6, PSMC1, PSMC2, PSMC3, PSMC4, PSMC5, PSMC6, PSMD1, PSMD11, PSMD13, PSMD2, PSMD3, PSMD4, PSMD5, PSMD9, PSME1, PSME2, PSMG1, PSPC1, PTBP1, PTGES3, PTGR1, PTK7, PTMA, PTPA, PTPRF, PTPRK, PTPRS, PUF60, PVR, PXDN, PYGB, PYGL, QSOX1, QSOX2, RAB11B, RAB14, RAB7A, RACK1, RAD23B, RAN, RANBP2, RANGAP1, RARRES2, RARS1, RBBP4, RBM10, RBM8A, RBMX, RCC1, RCC2, RCOR1, RDX, RECQL, RNASE2, RNASET2, RNH1, RNMT, RNPEP, RPA1, RPE, RPL10, RPL10A, RPL11, RPL12, RPL13, RPL13A, RPL15, RPL17, RPL18, RPL22, RPL23A, RPL27A, RPL28, RPL29, RPL3, RPL30, RPL34, RPL35A, RPL4, RPL5, RPL6, RPL7, RPL7A, RPL8, RPL9, RPLP0, RPLP2, RPRD1A, RPRD1B, RPS11, RPS12, RPS13, RPS16, RPS17, RPS18, RPS19, RPS2, RPS21, RPS23, RPS28, RPS3, RPS3A, RPS5, RPS6, RPS7, RPS8, RPS9, RPSA, RRBP1, RRM1, RRP1B, RSU1, RTCB, RUVBL1, RUVBL2, RWDD1, S100A13, S100A2, S100A4, S100A6, SAE1, SAFB, SBDS, SEC16A, SEC31A, SELENBP1, SEPTIN11, SEPTIN7, SEPTIN9, SERBP1, SERPINB1, SERPINB5, SERPINB6, SERPINB8, SERPINE1, SERPINE2, SERPINH1, SERPINI1, SET, SF1, SF3A1, SF3A3, SF3B1, SF3B2, SF3B3, SFN, SFPQ, SGTA, SH3BGRL, SH3BGRL3, SH3GL1, SH3KBP1, SLC39A10, SLC3A2, SLPI, SMAP2, SMARCE1, SMC1A, SMC2, SMC3, SMC4, SMNDC1, SMOC1, SND1, SNRNP200, SNRNP70, SNRPA, SNRPA1, SNRPD1, SNRPD3, SNX5, SNX6, SOD1, SORD, SPARC, SPOCK1, SPTAN1, SPTBN1, SRM, SRP14, SRP9, SRRM2, SRSF1, SRSF3, SRSF7, SSB, SSRP1, STIP1, STK24, STMN1, SUB1, SUMO1, SUPT16H, SUPT6H, SVEP1, SYNCRIP, TACC3, TAF15, TAGLN, TAGLN2, TALDO1, TARS1, TATDN1, TBCA, TCERG1, TCOF1, TCP1, TES, TFPI, TFRC, TGFBI, THBS1, THOP1, THUMPD1, TIMM13, TIMP1, TIMP2, TIPRL, TKT, TKTL1, TLL1, TLN1, TMOD3, TMPO, TMSB10, TMSB4X, TNPO1, TOP1, TOP2A, TP53I3, TPD52L2, TPI1, TPM1, TPM2, TPM3, TPM4, TPP1, TPP2, TPR, TPT1, TPX2, TRAP1, TRIM25, TRIM28, TTC1, TTLL12, TUBA1B, TUBB, TUBB4B, TWF2, TXN, TXNDC5, TXNRD1, UBA1, UBA2, UBAP2L, UBE2I, UBE2N, UBE2V1, UBE2V2, UBFD1, UBR7, UBXN1, UFD1, UGDH, UGGT1, UGP2, UHRF1, USO1, USP10, USP14, USP39, USP5, VARS1, VAT1, VBP1, VCL, VCP, VIM, VPS26A, VPS35, VTA1, WARS1, WAS, WDHD1, WDR1, WDR12, XPO1, XRCC5, XRCC6, YARS1, YBX1, YWHAB, YWHAE, YWHAG, YWHAQ, YWHAZ, ZC3H15, ZYX
